Gene lists read by software from the paper's tables and supplementary files (Rummagene). Names were converted to human gene symbols, whatever the organism studied; row order is not kept.

Genes (6): MAP1LC3B, BECN1, NFKB1, EZH2, ULK1, ACTB
Column: 40001_2025_2614_MOESM1_ESM.docx-0-Gene

Paper: PMC12038963
